Gene lists read by software from the paper's tables and supplementary files (Rummagene). Names were converted to human gene symbols, whatever the organism studied; row order is not kept.

Genes (57): ANKFN1, ANKHD1, APPBP2, ARHGAP23, ARHGAP32, ARMC2, ATG5, CEP112, CHD6, CLPB, CLTC, COL1A1, CSN2, DDX42, EMSY, ERBB2, FAF1, FCHSD2, FOXK2, GRHL2, KAT6A, KCNMA1, LRBA, LRMDA, LRP5, MGP, MRTFB, MYEOV, NFIX, NLK, OSBPL8, PAK1, PATJ, PC, PEMT, PIP4K2B, PPFIA1, PPP1R1B, PRKCA, PRKDC, PTPN1, PTPRK, RAB11FIP1, RAD51B, RAD51C, RNF121, SAMD12, SCMH1, SMR3B, STAU1, STXBP4, TESMIN, TRAPPC9, USP15, WIPF2, ZFPM2, ZMAT4
Column: 12672_2024_1571_MOESM1_ESM.xlsx-Table_S2_Prognosic_Fusion_Genes-gene

Paper: PMC11655931
